Paper: PMC9928737
Source: Rummagene, which extracts columns of genes from supplementary tables. Genes are given as human symbols even where the study used another organism, and not in the table's order.

Column: pore-29-1610852.nxml--Case
Caption: The Ki-67 index was less than 3%. NGS identified genetic variations in these tumours (**Table 2**)  Genetic variations in the five adults with low-grade oncocytic tumour (LOT) of the kidney1APCKDREP300MTORSPEN234CDK45JAK3FAT1
Genes (8): APC CDK4 EP300 FAT1 JAK3 KDR MTOR SPEN

Column: Table1.DOCX-0-Antibody
Caption: Click here for additional data file
Genes (12): ALK FH FOXI1 GATA3 KIT KRT7 MME PMEL SDHB TFE3 TFEB VIM
